Paper: PMC12822344 (part 2 of 2)
Gene lists read by software from the paper's tables and supplementary files (Rummagene). Names were converted to human gene symbols, whatever the organism studied; row order is not kept.

Column: 12931_2025_3450_MOESM2_ESM.xlsx-ST8_GS_Phase1_2-Unnamed_1
Genes (1396): AACS ABCB1 ABCB10 ABCB4 ABCC4 ABCC6 ABCD2 ABCF3 ABCG2 ABHD13 ABTB3 ACAD9 ACIN1 ACOX1 ACP1 ACP6 ACSL4 ACSL6 ACTR3 ACTR8 ADAM17 ADAM28 ADAM9 ADAMTS5 ADD2 ADGRE3 ADGRG3 ADPGK AFF1 AFF3 AGFG1 AGPAT4 AHSP AIDA AK2 AK3 AK5 AKAP6 ALAS2 ALDH1A1 ALDH2 ALDH5A1 ALG10B ALG6 AMER1 AMIGO1 AMMECR1 AMN1 AMPD2 ANK1 ANKRD22 ANKRD28 ANKRD49 ANKRD9 ANKZF1 ANLN ANP32B ANP32E ANXA4 AOAH AOC2 AP1S1 AP3S1 APBA2 APLP2 APOL6 AREL1 ARF4 ARG1 ARHGAP11A ARHGEF12 ARHGEF19 ARHGEF37 ARIH2 ARK2C ARL4A ARL5A ARL5B ARL6 ARL6IP1 ARL6IP5 ARL6IP6 ARL8B ARLN ARMC1 ARMC2 ARPP19 ARV1 ASAP1 ASCC1 ASPM ATAD2 ATAD5 ATG14 ATG16L1 ATG3 ATP6V1C1 ATPAF2 BACE1 BACE2 BACH2 BAG4 BANK1 BARD1 BAZ1B BBOF1 BBS7 BCAP29 BCL2L1 BCL2L2 BDH1 BEND4 BICD2 BIRC2 BIVM BLK BLNK BLOC1S6 BLTP2 BMPR2 BMS1 BNIP3L BPGM BPNT2 BRCA2 BRD8 BRIP1 BRK1 BROX BTBD9 BUB1 BUB1B BUD13 C11orf58 C11orf71 C12orf42 C12orf75 C12orf76 C17orf67 C1GALT1 C1QTNF6 C1orf216 C21orf91 C22orf39 C2orf69 C2orf76 C3AR1 C5AR2 C6orf120 C6orf62 C9orf40 C9orf72 C9orf78 CA1 CA4 CACNA2D3 CAMKK1 CAPN2 CAPZA1 CAPZA2 CASP3 CASP9 CASS4 CBFB CC2D2B CCDC149 CCDC18 CCDC82 CCDC85C CCDC88A CCDC93 CCL3 CCNA2 CCNI CCR6 CD164 CD19 CD1D CD200 CD200R1 CD22 CD226 CD274 CD2AP CD300LB CD300LF CD302 CD36 CD40 CD72 CD79A CD79B CD86 CDC27 CDC40 CDC42BPA CDC42BPG CDC42EP3 CDCA7L CDH1 CDK3 CDK5RAP1 CDK6 CDK8 CDKL1 CEBPZOS CEMIP2 CENPE CENPF CENPI CENPV CEP162 CERK CFAP54 CGGBP1 CGRRF1 CHD6 CHI3L2 CHMP2B CHMP5 CHMP7 CHPT1 CIDEB CILK1 CISD2 CISH CLC CLCF1 CLCN4 CLDND1 CLEC17A CLEC2B CLIC2 CLIC4 CLK2 CMAS CMPK1 CMPK2 CNIH4 COA6 COG2 COG4 COG8 COL4A3 COL4A4 COPS2 COQ10A COQ2 COQ8A COX19 COX7A2L CPEB3 CPSF6 CPVL CR2 CREG1 CRLS1 CROT CRTAM CRTAP CRY2 CSGALNACT2 CSNK1G3 CTNNAL1 CUL2 CX3CR1 CXCR5 CXCR6 CXXC5 CYB561A3 CYP51A1 CYREN CYSLTR1 CYTH3 DACH1 DBNL DBP DCAF10 DCAF12 DCAF4 DCK DCLRE1A DCTD DCTN4 DCUN1D1 DCUN1D2 DCUN1D5 DDX23 DDX27 DDX28 DDX31 DDX55 DDX60 DENND11 DENND1B DENND4A DFFB DHCR24 DHFR DHRS3 DHRS7B DHRS9 DHX29 DIPK2A DMAC2L DMTN DNA2 DNAJA3 DNAJA4 DNAJB14 DNAJB4 DNAJC11 DNAJC25-GNG10 DNAJC30 DNAJC6 DNMBP DNPEP DONSON DPH1 DPH3 DPH7 DPY19L1 DPY19L4 DRAM1 DRG2 DSC2 DTL DTX1 DTX4 DUSP14 DUSP22 DUSP5 DYRK3 DZIP3 E2F1 EARS2 EBF1 ECI2 ECT2 EDAR EGLN1 EID1 EIF1B EIF2AK2 EIF2B5 EIF3J EIF3L EIF4A3 EIF4E3 ELL2 ELMOD2 ELOA ELOC ELOVL6 EMB EMG1 EML4 EML6 EMP1 ENPP4 EPB42 EPHB4 EPPK1 EPS15 EPS8 EPSTI1 ERCC3 ERGIC1 ERI1 ERLEC1 ERP29 ETAA1 ETFBKMT ETFRF1 ETNK1 ETV7 EVI2A EXD2 EXOC5 EXOC6 EXOSC2 EXOSC7 EXT1 EXT2 EXTL3 EZH2 F11R FAAP24 FAF2 FAM107B FAM117A FAM120C FAM131A FAM185A FAM199X FAM20B FAM241A FAM43A FAM8A1 FANCB FANCD2 FANCE FANCI FANCM FAR1 FAR2 FAS FBLN7 FBXO30 FBXO42 FCGR1A FCMR FCRL1 FCRL2 FCRLA FECH FEM1C FERRY3 FGFR1OP2 FHIP2A FHL2 FKBP1B FKBP9 FKBPL FMO5 FNBP1L FOXN2 FOXO3 FPGT FPR1 FRMD3 FRRS1 FRS2 FSD1L FYB1 FYN FZD2 FZD5 G2E3 GABARAPL2 GALNT4 GAR1 GARNL3 GAS2L3 GATA1 GBP1 GBP2 GBP5 GCC1 GCLC GCLM GCNT2 GCSAML GDF7 GET1 GFUS GGA2 GID4 GIMAP2 GLOD4 GLRX5 GLS GLYR1 GM2A GMCL1 GMFB GMNN GMPR GNA13 GNB4 GNG10 GNG5 GNG7 GOLGA8N GOLPH3L GOLT1B GPA33 GPCPD1 GPR15 GPR155 GPR157 GPR171 GPR174 GPRASP1 GRAP GRAPL GRPEL1 GSKIP GSPT1 GSTZ1 GTF2A1 GTF2H2C GTF2IRD2B GUSB GXYLT1 GYPA GYPB GYPE H2AC4 HAUS6 HCFC2 HDAC1 HDGFL3 HEBP1 HEBP2 HECA HELLS HEPACAM2 HERC5 HERPUD1 HEXA HEXIM1 HHAT HIGD1A HINT3 HIP1R HIPK3 HLA-DMA HLA-DMB HLA-DOA HLA-DOB HLA-DPB1 HLA-DQA2 HLA-DQB2 HLA-DRA HLA-DRB5 HMBS HMCES HMGCS1 HMGXB3 HNRNPH3 HNRNPL HOOK3 HPGD HRH4 HYCC1 HYCC2 HYLS1 ID2 ID3 IDS IFI27 IFI44 IFI44L IFIT1 IFIT1B IFIT3 IFIT5 IFT52 IGF2BP2 IKZF2 IKZF5 IL16 IL32 IL6R ILF3 IMMP1L IMP3 IMPG2 ING5 INO80 INSIG2 IP6K2 IPMK IPPK IRF8 ISCA1 ISCU ITGA4 ITM2A ITPR1 JADE3 JAG1 JAK2 JAML JAZF1 JCHAIN JDP2 JMJD6 JOSD1 KANK2 KANSL1L KAT2B KAT7 KAT8 KCNA3 KCNH8 KCTD7 KCTD9 KDM2B KDM4A KDM7A KDM8 KIAA0513 KIAA1586 KIF11 KIF14 KIF15 KIF18A KIF2A KLF3 KLF5 KLF6 KLHDC2 KLHL18 KLHL22 KLHL28 KLHL36 KLRC3 KNL1 KNTC1 KPNA3 KRAS KRT1 L3MBTL2 LAMA2 LAMC1 LANCL1 LANCL3 LARGE1 LARP4 LARS2 LAS1L LAT2 LBHD1 LDHA LDLR LEPR LGALS12 LHFPL2 LILRA4 LIN7C LIPA LMAN2L LMBRD2 LMO2 LNPK LNX2 LONP2 LONRF3 LPAR6 LPCAT1 LPIN2 LRG1 LRIG1 LRR1 LRRC27 LRRC37A LRRC40 LRRC42 LRRC58 LRRC70 LRRC8C LTB4R LTB4R2 LTK LY96 LYPLAL1 LYSMD2 LYSMD3 MACIR MAN1C1 MAP1LC3B MAP2K1 MAP3K4 MAP3K9 MAP4K5 MAPK6 MAPKAP1 MAPKAPK5 MARCHF8 MARCHF9 MASTL MAT2B MBIP MBNL1 MBNL3 MBOAT2 MBTPS1 MCAT MCCC1 MCU MDFIC MDM2 MED20 MED22 MED9 METTL9 MFHAS1 MFSD2A MFSD2B MGAT5 MGMT MGST1 MIER1 MIMS2 MINDY3 MINPP1 MIPEP MKI67 MKRN1 MLEC MLYCD MMAA MMGT1 MMS22L MOAP1 MOB1A MOB1B MOB3B MOB4 MOSPD1 MPC2 MPLKIP MREG MRPL42 MRPS25 MS4A3 MS4A4A MSANTD2 MSMO1 MSTO1 MT2A MTA2 MTERF4 MTHFD2 MTHFSD MTMR2 MTPN MXI1 MYBL2 MYCL MYEF2 MYNN MYO6 MYO7B MYOF MZT1 N4BP3 NAA30 NAB1 NAB2 NADK2 NAIF1 NAPG NBEA NBN NCAM1 NCAPD3 NCAPG NCAPH NCKAP1 NCOA4 NDFIP2 NDUFV3 NEDD4L NEIL1 NEIL3 NELFCD NELL2 NETO2 NEU3 NFIA NFKB1 NFXL1 NIBAN3 NIPSNAP3A NME8 NMI NMNAT1 NMT1 NOL9 NOM1 NOP9 NR3C2 NRAS NRF1 NSL1 NSUN3 NSUN7 NT5C3A NT5E NTAN1 NUDCD2 NUDT21 NUDT4 NUP85 NUSAP1 NXT2 ODF2 OPA3 OPTN OSBP OSBPL10 OSGIN2 OSTM1 P2RX5 PABIR2 PABPN1 PACC1 PACSIN2 PAIP2B PAN2 PAQR7 PARP14 PARP9 PARPBP PARVG PATL2 PATZ1 PAX5 PBX1 PCGF5 PCMTD1 PCMTD2 PCNP PCYOX1L PDCD10 PDCD11 PDE4DIP PDGFC PDGFRB PDIK1L PGAP1 PGBD2 PGM1 PGM2L1 PGPEP1 PHC1 PHKA2 PHLDA1 PHTF2 PI4K2B PIGC PIGF PIGL PIK3CA PIK3IP1 PIP4K2A PIP4K2B PIP5K1B PJA1 PLAUR PLCG2 PLEKHG1 PLEKHO1 PLK4 PLPP5 PMAIP1 PMEPA1 PNP POC1B POGK POGLUT3 POLI POLK POLQ POLR1C POLR1D POLR2C POLR3E POLR3H POU2AF1 POU6F1 PPIH PPIP5K2 PPM1A PPM1H PPP1CB PPP1R12B PPP1R13B PPP1R16B PPP2R5E PPP3CB PPP3R1 PPP4R2 PPP4R3B PRDM1 PRDM11 PRDM15 PRDX4 PRKACB PRKN PRPF3 PSAT1 PSMA2 PSMD12 PSME4 PSPN PSTPIP2 PTDSS1 PTEN PTGER2 PTGES3 PTPN13 PTPN4 PTPRA PTPRE PTPRO PTTG1 PUS1 PUS7L QTGAL QTRT2 RAB10 RAB11A RAB11FIP4 RAB18 RAB1A RAB27A RAB2A RAB2B RAB33B RAB4A RAB6A RAB8B RAD17 RAE1 RALA RAP1A RAP1B RAP2A RAP2C RAPH1 RASGRF2 RASGRP1 RASSF2 RASSF4 RBBP8 RBFA RBM15 RBM15B RBM19 RBM23 RBM26 RBM4 RBM43 RBM44 RBM4B RBMS1 RBX1 RC3H2 RCBTB1 RCC1L RCC2 RCHY1 RCL1 RCSD1 RDX REEP3 REST REXO2 RFX5 RFX7 RGS18 RGS9 RHAG RHOBTB2 RIC3 RICTOR RIGI RIOK3 RIOX1 RIPOR3 RLF RLIG1 RMI1 RNF11 RNF114 RNF130 RNF138 RNF14 RNF19A RNF216 RNF217 RNF220 RNF41 RNFT1 RO60 ROCK1 RORC RPE RPIA RPS10-NUDT3 RPUSD4 RRAGD RRM2 RRP8 RSAD1 RSAD2 RTCB RTKN2 RTN1 RTN4 RUBCNL S1PR3 SAE1 SAFB SAFB2 SAMD9 SAMD9L SAMTOR SANBR SAP30BP SAR1B SART3 SASS6 SCAMP1 SCART1 SCD SCLY SCOC SCPEP1 SCRN3 SCYL2 SDHA SDR39U1 SEC24A SEC62 SEL1L3 SEMA4F SENP3 SEPSECS SERPING1 SERPINI1 SESN3 SFMBT1 SFR1 SFSWAP SFXN1 SFXN5 SGO2 SGTB SH3BGRL SH3GLB1 SH3RF3 SHOC2 SHPK SIAH2 SIDT1 SIGLEC7 SKA2 SKA3 SLA SLAMF7 SLC10A7 SLC14A1 SLC15A3 SLC16A1 SLC16A6 SLC18B1 SLC1A4 SLC25A15 SLC25A24 SLC25A36 SLC25A37 SLC29A1 SLC2A9 SLC30A1 SLC30A6 SLC30A7 SLC46A3 SLC4A1 SLC4A10 SLC4A1AP SLC7A7 SLC8B1 SLC9A7 SLCO4C1 SLF1 SLFN14 SLFN5 SLITRK4 SLK SMAD1 SMC4 SMCR8 SMIM5 SMIM7 SMPD2 SNAPC1 SNCA SNTB1 SNX22 SNX24 SNX3 SNX33 SNX4 SNX6 SOCS2 SOCS4 SOCS5 SOCS7 SOS1 SPAG16 SPAST SPATA33 SPECC1L SPG7 SPIB SPIDR SPOCK2 SPPL2A SPRED1 SPRTN SPTA1 SPTB SPTBN1 SPTY2D1 SQLE SREK1IP1 SRGAP3 SRP9 SSX2IP ST3GAL6 ST6GAL1 ST7 ST8SIA6 STAG3 STARD4 STAT1 STIP1 STK17B STMP1 STOM STRADB STRAP STRIP1 STRN3 STYK1 STYX SUB1 SUCNR1 SUCO SULT1B1 SUMF1 SUMO1 SUZ12 SVBP SWT1 SYS1 TAB2 TAB3 TAF13 TAF9B TAGAP TAL1 TAMALIN TANK TARS3 TASOR TBC1D15 TBC1D31 TBC1D8 TBC1D9 TBCEL TBK1 TBL1XR1 TBPL1 TBXAS1 TCF7L2 TCL1A TDG TDRD7 TENM1 TENT2 TENT5C TFDP1 TFRC TGFBI TGFBR1 TGIF2 THAP1 THAP5 THBD THOC5 THOC7 TIAL1 TIFA TIFAB TIMELESS TIMM22 TIPRL TLR2 TM9SF3 TMCC2 TMED5 TMED7 TMEM107 TMEM123 TMEM14B TMEM165 TMEM167A TMEM245 TMEM272 TMEM41B TMEM42 TMEM9B TMOD1 TMSB15B TMX1 TMX3 TNFRSF10C TNFRSF13C TNS1 TOB1 TOE1 TOP1MT TOP2A TOX TP53BP1 TPGS2 TPPP3 TPX2 TRAM1 TRAPPC10 TRAPPC6B TRIM22 TRIM35 TRIM39 TRIM58 TRIM59 TRIM68 TRIM69 TRIQK TRIT1 TRMO TRMT10A TRMT1L TRMT44 TRMT5 TRPC4AP TSLIG3A TSNAX TSPAN2 TSPAN3 TSPAN5 TSPYL2 TTC28 TTC33 TTC9C TTI1 TUFT1 TULP3 TWF1 TXNDC16 UBASH3A UBASH3B UBE2A UBE2B UBE2D1 UBE2D3 UBE2E2 UBE2E3 UBE2F UBE2I UBE2J1 UBE2K UBE2Q1 UBE2W UBIAD1 UBLCP1 UBN1 UBQLN1 UBXN10 UCK2 UGP2 UGT8 UHMK1 UNC119B USP1 USP11 USP12 USP14 USP15 USP18 USP49 UST UTP23 VAMP1 VAMP4 VAMP7 VAV1 VBP1 VCF1 VCF2 VCPIP1 VIPR1 VMA12 VMA21 VMAC VMP1 VPS11 VPS13A VPS26A VPS29 VPS36 VPS37A VPS54 VSIG10 VTI1B WAC WASL WDHD1 WDR20 WDR26 WDR35 WDR4 WDR44 WDR46 WDR5 WDR55 WDR74 WDR76 WDR82 WNT7A WSB1 WSB2 XAF1 XK XPNPEP1 XPO1 XPO7 XRN1 XXYLT1 YARS2 YES1 YIPF6 YOD1 YWHAQ ZBED5 ZBTB16 ZBTB3 ZBTB33 ZBTB39 ZBTB40 ZBTB5 ZCCHC18 ZCCHC24 ZCRB1 ZCWPW1 ZDHHC17 ZDHHC2 ZDHHC20 ZDHHC7 ZEB2 ZFAND4 ZFAND5 ZFAND6 ZFP69B ZHX3 ZMAT3 ZMPSTE24 ZMYM1 ZMYM5 ZNF117 ZNF148 ZNF202 ZNF250 ZNF254 ZNF260 ZNF263 ZNF267 ZNF280B ZNF292 ZNF317 ZNF329 ZNF331 ZNF337 ZNF343 ZNF37A ZNF419 ZNF439 ZNF518A ZNF532 ZNF552 ZNF589 ZNF654 ZNF689 ZNF709 ZNF714 ZNF738 ZNF740 ZNF784 ZNF785 ZNF852 ZNG1B ZNG1E ZNG1F ZNRF2 ZPR1 ZRANB2 ZSCAN25 ZUP1 ZWILCH ZWINT

Column: 12931_2025_3450_MOESM2_ESM.xlsx-ST9_GS_Phase2_3-ST9_Significant_Genes_p-value_0_05_Identified_in_FEV1_Phase_2_to_Phase_3_Chnage_Analysis
Genes (416): ABCG1 ABCG2 ABHD15 ABI2 ACAD11 ACADSB ACOT9 ACSF2 ACSL6 ACSS2 ACTR3C ACYP1 ACYP2 ADARB1 ADGRA3 ADNP ADPGK AGK AK5 AK9 AKAP12 AKAP6 ALDH2 ALG13 ALG14 ALG9 ANKUB1 AOPEP APOLD1 APOOL ARID2 ARL4A ARMC2 ARMCX4 ATG10 ATIC ATXN2 B4GAT1 BBS4 BRF2 C12orf42 C1D C1QTNF3 C2orf42 C3orf62 C6orf163 CADM1 CAMTA1 CARMIL1 CBLB CBX8 CCDC6 CCL4L2 CCN3 CD1D CD38 CD40LG CD8A CD93 CDC14A CDHR3 CDKL1 CDKN2B CDR2 CENPP CERS2 CFL2 CHI3L1 CISD2 CKAP2 CLEC18A CLEC4E CLIC2 CMC1 COLQ COMMD10 CPA3 CPED1 CRADD CREB3 CUBN CXCR4 CYP27A1 CYP4V2 DCAF17 DDT DDX28 DGKH DOCK7 DPP4 DROSHA DUS4L-BCAP29 DXO EFHC2 EIF3C ELK3 EPB41L3 EPM2A ERMN EXOC6B EXTL3 F11R FAAH2 FAM241A FAM43A FANCA FANCI FBXL17 FBXO25 FCER1A FCGR2B FKBP9 FPGT-TNNI3K FRAT1 FRAT2 FXN FZD6 GABRR2 GATA2 GATA3 GCC1 GCSAML GM2A GOLGA8N GOLGA8O GPAT3 GPATCH8 GPR135 GPR15 GPR55 GSTCD GUSB H2AC25 HACE1 HADH HDAC8 HDC HELLS HEPACAM2 HERPUD1 HLX HP ICA1L IGF2BP2 IGFBP7 IKZF5 ILRUN IPO9 ITPRIPL2 JAZF1 JUN KANK2 KANTR KBTBD11 KCNK6 KHNYN KIAA0825 KIAA1328 KIF5C KIT KLF2 KLF8 KLHDC1 KLHDC8B KLHL5 KLRF1 KYAT3 L3MBTL1 L3MBTL4 LAMA2 LASP1NB LILRB2 LIN9 LINS1 LPCAT1 LRCH1 LRIG2 LRRC28 LRRC70 LRRN3 MAGI3 MAGOHB MAP2K1 MAP2K5 MAPDA MAPK1IP1L MARCHF6 MAST4 MBD5 MBNL3 METAP1D MGAT3 MINAR1 MMS22L MRPL10 MRTFB MS4A2 MSANTD2 MTA3 MTAP MTHFD1L MTMR11 MTMR8 MYCT1 MYEF2 MYO1D NAIF1 NANP NAPEPLD NDUFA10 NEDD4L NEMP2 NFAT5 NFATC2 NIT1 NMNAT1 NOA1 NSG1 NSUN7 NUDT16 NUDT4 OCRL OSBPL3 OSCAR OVGP1 P2RX1 PABIR2 PACRGL PANK2 PARP11 PCBD2 PCMTD2 PDE4DIP PDE8A PDSS2 PDXP PGM2L1 PHACTR2 PHF23 PHLDB2 PID1 PIGL PIGM PIK3C2B PIP5K1B PITPNB PKP4 PLA2G4B PLAC8 POC1B POLD4 POLDIP3 POMZP3 POU5F2 PPFIBP1 PPP2R5E PPP3CB PPP3R1 PRKN PSME4 PSRC1 PTCD2 PTPN13 QSER1 RAB20 RAD51B RAD54B RAF1 RAPH1 RBM26 RBM4 RBM44 RECK RFX3 RHOB RHOBTB2 RIC3 RIMOC1 RNF114 RNF157 RNF185 RNF217 RNF41 RPGRIP1 S100PBP SAMD12 SANBR SARAF SASH1 SASS6 SAYSD1 SC5D SEC61A2 SEH1L SEMA3C SEPTIN10 SETD9 SFMBT1 SFXN1 SLAMF1 SLC10A7 SLC11A2 SLC14A1 SLC20A2 SLC25A14 SLC25A29 SLC35A2 SLC37A2 SLC38A6 SLC45A3 SLC4A10 SLC7A6 SLC9B2 SLFN13 SMIM8 SNX24 SPDL1 SRD5A1 ST8SIA1 STK39 STOM STPG1 STX8 STXBP4 SULF2 SULT1B1 SUPT3H SYNJ2 SYTL3 TAF3 TAS2R13 TAS2R20 TAS2R3 TAS2R30 TAS2R31 TAS2R50 TC2N TCF7L2 TCP11L2 TENT4A TESMIN TET1 THBD TIAL1 TLCD4-RWDD3 TLNRD1 TLR3 TM9SF1 TMED4 TMEM185A TMEM186 TMEM242 TMEM267 TMOD1 TMTC2 TNFRSF10B TNFSF13 TNIK TRAF5 TRAK2 TRDMT1 TRIM2 TRIM27 TRIM56 TRIM66 TSC22D3 TSEN2 TSHZ2 TSLIG3B TSPYL4 TTC39C TTC5 TUBGCP4 TVP23C TXK UBAC2 UBE3D UMAD1 USP12 USP14 USP54 UST VEGFA VNN2 VSIG10 VWA8 WASL WDR26 WDR7 WWOX WWP1 XKR8 XNDC1N YAF2 YY2 ZC3H6 ZDHHC13 ZFAND4 ZFTA ZNF195 ZNF26 ZNF280B ZNF280C ZNF483 ZNF507 ZNF576 ZNF621 ZNF677 ZNF714 ZNF718 ZNF793 ZNF805 ZSCAN20 ZSCAN22 ZSCAN5A ZWINT

Column: 12931_2025_3450_MOESM2_ESM.xlsx-ST9_GS_Phase2_3-Unnamed_1
Genes (411): ABCG1 ABCG2 ABHD15 ABI2 ACAD11 ACADSB ACOT9 ACSF2 ACSL6 ACSS2 ACTR3C ACYP1 ACYP2 ADARB1 ADGRA3 ADNP ADPGK AGK AK5 AK9 AKAP12 AKAP6 ALDH2 ALG13 ALG14 ALG9 ANKUB1 AOPEP APOLD1 APOOL ARID2 ARL4A ARMC2 ARMCX4 ATG10 ATIC ATXN2 B4GAT1 BBS4 BRF2 C12orf42 C1D C1QTNF3 C2orf42 C3orf62 C6orf163 CADM1 CAMTA1 CARMIL1 CBLB CBX8 CCDC6 CCL4L1 CD1D CD38 CD40LG CD8A CD93 CDC14A CDHR3 CDKL1 CDKN2B CDR2 CENPP CERS2 CFL2 CHI3L1 CISD2 CKAP2 CLEC18A CLEC4E CLIC2 CMC1 COLQ COMMD10 CPA3 CPED1 CRADD CREB3 CUBN CXCR4 CYP27A1 CYP4V2 DCAF17 DDT DDX28 DGKH DOCK7 DPP4 DROSHA DXO EFHC2 EIF3C ELK3 EPB41L3 EPM2A ERMN EXOC6B EXTL3 F11R FAAH2 FAM241A FAM43A FANCA FANCI FBXL17 FBXO25 FCER1A FCGR2B FKBP9 FPGT-TNNI3K FRAT1 FRAT2 FXN FZD6 GABRR2 GATA2 GATA3 GCC1 GCSAML GM2A GOLGA8N GOLGA8O GPATCH8 GPR135 GPR15 GPR55 GSTCD GUSB H2AC25 HACE1 HADH HDAC8 HDC HELLS HEPACAM2 HERPUD1 HLX HP ICA1L IGF2BP2 IGFBP7 IKZF5 ILRUN IPO9 ITPRIPL2 JAZF1 JUN KANK2 KANTR KBTBD11 KCNK6 KHNYN KIAA0825 KIAA1328 KIF5C KIT KLF2 KLF8 KLHDC1 KLHDC8B KLHL5 KLRF1 KYAT3 L3MBTL1 L3MBTL4 LAMA2 LASP1NB LILRB2 LIN9 LINS1 LPCAT1 LRCH1 LRIG2 LRRC28 LRRC70 LRRN3 MAGI3 MAGOHB MAP2K1 MAP2K5 MAPDA MAPK1IP1L MAST4 MBD5 MBNL3 METAP1D MGAT3 MINAR1 MMS22L MRPL10 MRTFB MS4A2 MSANTD2 MTA3 MTAP MTHFD1L MTMR11 MTMR8 MYCT1 MYEF2 MYO1D NAIF1 NANP NAPEPLD NDUFA10 NEDD4L NEMP2 NFAT5 NFATC2 NIT1 NMNAT1 NOA1 NSG1 NSUN7 NUDT16 NUDT4 OCRL OSBPL3 OSCAR OVGP1 P2RX1 PABIR2 PACRGL PANK2 PARP11 PCBD2 PCMTD2 PDE4DIP PDE8A PDSS2 PDXP PGM2L1 PHACTR2 PHF23 PHLDB2 PID1 PIGL PIGM PIK3C2B PIP5K1B PITPNB PKP4 PLA2G4B PLAC8 POC1B POLD4 POLDIP3 POMZP3 POU5F2 PPFIBP1 PPP2R5E PPP3CB PPP3R1 PRKN PSME4 PSRC1 PTCD2 PTPN13 QSER1 RAB20 RAD51B RAD54B RAF1 RAPH1 RBM26 RBM4 RBM44 RECK RFX3 RHOB RHOBTB2 RIC3 RIMOC1 RNF114 RNF157 RNF185 RNF217 RNF41 RPGRIP1 S100PBP SAMD12 SANBR SARAF SASH1 SASS6 SAYSD1 SC5D SEC61A2 SEH1L SEMA3C SETD9 SFMBT1 SFXN1 SLAMF1 SLC10A7 SLC11A2 SLC14A1 SLC20A2 SLC25A14 SLC25A29 SLC35A2 SLC37A2 SLC38A6 SLC45A3 SLC4A10 SLC7A6 SLC9B2 SLFN13 SMIM8 SNX24 SPDL1 SRD5A1 ST8SIA1 STK39 STOM STPG1 STX8 STXBP4 SULF2 SULT1B1 SUPT3H SYNJ2 SYTL3 TAF3 TAS2R13 TAS2R14 TAS2R20 TAS2R3 TAS2R30 TAS2R31 TAS2R50 TC2N TCF7L2 TCP11L2 TENT4A TESMIN TET1 THBD TIAL1 TLCD4-RWDD3 TLNRD1 TLR3 TM9SF1 TMED4 TMEM185A TMEM186 TMEM242 TMEM267 TMOD1 TMTC2 TNFRSF10B TNFSF13 TNIK TRAF5 TRAK2 TRDMT1 TRIM2 TRIM27 TRIM56 TRIM66 TSC22D3 TSEN2 TSHZ2 TSLIG3B TSPYL4 TTC39C TTC5 TUBGCP4 TVP23C TXK UBAC2 UBE3D UMAD1 USP12 USP14 USP54 UST VEGFA VNN2 VSIG10 VWA8 WASL WDR26 WDR7 WWOX WWP1 XKR8 YAF2 YY2 ZC3H6 ZDHHC13 ZFAND4 ZFTA ZNF195 ZNF26 ZNF280B ZNF280C ZNF483 ZNF507 ZNF576 ZNF621 ZNF677 ZNF714 ZNF718 ZNF793 ZNF805 ZSCAN20 ZSCAN22 ZSCAN5A ZWINT

Column: 12931_2025_3450_MOESM2_ESM.xlsx-ST10_GS_Phase1_3-ST10_Significant_Genes_p-value_0_05_Identified_in_FEV1_Phase_1_to_Phase_3_Chnage_Analysis
Genes (426): ACBD5 ACBD6 ACOT9 ACP6 ACTR3C ADAM19 ADAMTS17 ADARB1 ADGRE2 AHCYL1 AK5 AKAP12 AKAP6 AMZ2 ANKMY1 ANKRD22 ANKUB1 ANXA4 AP3M1 APOL1 APOL6 ARHGEF7 ARID4B ARK2C ARL4C ATG3 ATP1B3 AVEN BACH2 BAG5 BET1L BRCA1 BROX C12orf42 C1GALT1 C21orf91 C2orf42 CADM1 CALML4 CASP1 CCDC32 CCDC85C CCDC88A CCDC9B CCNL1 CCR6 CCZ1B CD274 CD36 CD46 CD72 CD8A CDCA7 CDHR3 CDK5RAP1 CDKN2B CENPE CENPK CEP162 CERK CERS4 CES1 CGGBP1 CHCHD6 CLDND1 CLEC2B CLYBL CNOT11 COLQ CPA3 CPT2 CRACR2A CRTC3 CSRP1 CTSS CUBN CYBB CYSLTR1 DAPP1 DBF4B DCAF4 DCHS1 DCLRE1A DCUN1D2 DDX31 DDX3X DDX60 DHRS9 DHX35 DIDO1 DIS3L2 DNHD1 DTD1 DTX1 DUSP14 DUSP5 DUSP6 DZANK1 EARS2 ECI2 ENDOV ENPP2 EPB41L3 EPPK1 EPS15 EPS8 EPSTI1 ERCC3 ERI3 ERP44 ETFBKMT EXOC1 FAM156B FAM76A FAM8A1 FARS2 FAS FBLN7 FBXO42 FCER1A FCF1 FCGR1A FGL2 FITM2 FRMD4B FSD1L FXN GAR1 GATA2 GBP1 GBP2 GBP4 GBP5 GCSAML GDF11 GNB4 GOLPH3L GPBP1 GPR15 GPR155 GPR157 GPR55 GTF2IRD2B HAUS4 HDC HDGFL3 HDX HINT2 HNRNPH3 HRH2 HYCC1 IFI16 IFIH1 IFIT2 IFIT3 IFIT5 IGFBP7 IL18 IL3RA ILF3 ILRUN IMPACT ING5 ITGA4 ITGB8 ITPRID2 ITPRIPL2 JAK2 KCNC4 KCNE1 KIF24 KIF5B KLF10 KLF4 KLF5 KLHL22 KLHL36 KRAS L3MBTL1 L3MBTL4 LACC1 LACTB LAMA2 LARGE1 LBHD1 LDLRAD4 LGALS12 LHFPL2 LIN7A LIPA LMO2 LOC128125822 LONRF1 LONRF3 LRRC37A3 LRRN3 LTK LYSMD2 MAGEE1 MAIP1 MAN2A1 MAP3K4 MAPKBP1 MARCHF9 MAT2B MBTPS1 MED4 MGMT MIA3 MICB MINPP1 MIS18BP1 MKNK1 MLYCD MPLKIP MPRIP MRPS25 MS4A2 MS4A3 MSANTD2 MTERF4 MTMR8 MYBL2 MYO1D MYOF NEO1 NID1 NLRC3 NMI NMNAT1 NOP10 NOTCH2NLR NRDE2 NRF1 NRP1 NSG1 NT5C3A NUB1 NUP85 OPA1 PARP14 PARP9 PARPBP PCGF5 PCSK7 PDCD4 PDE4DIP PDXP PER2 PGPEP1 PHF8 PID1 PIGL PIK3C2B PKNOX1 PLA2G4B PLCG1 PMAIP1 PMEPA1 POLB POMZP3 POU6F1 PPFIBP1 PPID PPIH PPP1R13B PPP2R2D PPP4R3B PRDM11 PRKN PSMG4 PSTPIP2 PTPN13 RAB12 RAP2A RBM19 RBM4 RGL1 RGL4 RIC3 RIF1 RIGI RINT1 RIPK2 RLF RNF168 RNF19A RNF216 RORC RPS10-NUDT3 RTP4 SAMD12 SAMD9 SAMD9L SAMHD1 SARAF SASH1 SAYSD1 SCART1 SCLY SCMH1 SCML4 SERPING1 SERPINI1 SETD4 SETX SFMBT1 SGO2 SH3BP5 SHISAL2A SLAMF1 SLAMF7 SLC18B1 SLC1A4 SLC20A2 SLC4A10 SLC7A6OS SLC9D1 SLFN11 SLPI SMAD1 SMC4 SMCHD1 SMCO4 SMYD3 SOWAHC SPCS2 SPECC1L SPG7 SPOCK2 SPRED1 SPRYD7 SPTBN5 SPTLC1 SRP72 ST3GAL6 STAMBP STAT1 STEAP3 SUCNR1 SUCO SYNJ2 TAF1D TAF2 TAGAP TAMALIN TARDBP TARS3 TAS2R31 TATDN2 TBK1 TCF7 TDG TEF TENT4A TENT5A TESMIN TFEC TFG THOC5 TIFA TIGIT TIPIN TLR7 TLR8 TM9SF3 TMEM11 TMEM123 TMEM268 TMSB15B TNFRSF10B TNFSF13B TNRC6C TOP2A TRA2A TRAPPC10 TRAPPC9 TRIM2 TRIM22 TRIM34 TRIM69 TSLIG3A TSPYL2 TUT7 TYW1B UBAC2 UBE2D3 UBE2L6 UBLCP1 UGP2 USP15 USP36 USP54 USPL1 UST VCPIP1 VMP1 VRK2 WARS1 WDFY1 WDR20 WDR4 WNT7A XAF1 XPO1 XRN1 YY2 ZBTB16 ZBTB33 ZBTB39 ZBTB40 ZCCHC14 ZCWPW1 ZKSCAN2 ZMPSTE24 ZNF107 ZNF251 ZNF267 ZNF292 ZNF337 ZNF609 ZNF792 ZNF831 ZNRF1 ZSCAN25 ZSCAN5A

Column: 12931_2025_3450_MOESM2_ESM.xlsx-ST10_GS_Phase1_3-Unnamed_1
Genes (423): ACBD5 ACOT9 ACP6 ACTR3C ADAM19 ADAMTS17 ADARB1 ADGRE2 AHCYL1 AK5 AKAP12 AKAP6 AMZ2 ANKMY1 ANKRD22 ANKUB1 ANXA4 AP3M1 APOL1 APOL6 ARHGAP11B ARHGEF7 ARID4B ARK2C ARL4C ATG3 ATP1B3 AVEN BACH2 BAG5 BET1L BRCA1 BROX C12orf42 C1GALT1 C21orf91 C2orf42 CADM1 CALML4 CASP1 CCDC32 CCDC85C CCDC88A CCDC9B CCNL1 CCR6 CCZ1B CD274 CD36 CD46 CD72 CD8A CDCA7 CDHR3 CDK5RAP1 CDKN2B CENPE CENPK CEP162 CERK CERS4 CES1 CGGBP1 CHCHD6 CLDND1 CLEC2B CLYBL CNOT11 COLQ CPA3 CPT2 CRACR2A CRTC3 CSRP1 CTSS CUBN CYBB CYSLTR1 DAPP1 DBF4B DCAF4 DCHS1 DCLRE1A DCUN1D2 DDX31 DDX3X DDX60 DHRS9 DHX35 DIDO1 DIS3L2 DNHD1 DTD1 DTX1 DUSP14 DUSP5 DUSP6 DZANK1 EARS2 ECI2 ENDOV ENPP2 EPB41L3 EPPK1 EPS15 EPS8 EPSTI1 ERCC3 ERI3 ERP44 ETFBKMT EXOC1 FAM156B FAM76A FAM8A1 FARS2 FAS FBLN7 FBXO42 FCER1A FCF1 FCGR1A FGL2 FITM2 FRMD4B FSD1L FXN GAR1 GATA2 GBP1 GBP2 GBP4 GBP5 GCSAML GDF11 GNB4 GOLPH3L GPBP1 GPR15 GPR155 GPR157 GPR55 GTF2IRD2B HAUS4 HDC HDGFL3 HDX HINT2 HNRNPH3 HRH2 HYCC1 IDS IFI16 IFIH1 IFIT2 IFIT3 IFIT5 IGFBP7 IL18 IL3RA ILF3 ILRUN IMPACT ING5 ITGA4 ITGB8 ITPRID2 ITPRIPL2 JAK2 KCNC4 KCNE1 KIF24 KIF5B KLF10 KLF4 KLF5 KLHL22 KLHL36 KRAS L3MBTL1 L3MBTL4 LACC1 LACTB LAMA2 LARGE1 LBHD1 LDLRAD4 LGALS12 LHFPL2 LIN7A LIPA LMO2 LONRF1 LONRF3 LRRC37A3 LRRN3 LTK LYSMD2 MAGEE1 MAN2A1 MAP3K4 MAPKBP1 MAT2B MBTPS1 MED4 MGMT MIA3 MICB MINPP1 MIS18BP1 MKNK1 MLYCD MPLKIP MPRIP MRPS25 MS4A2 MS4A3 MSANTD2 MTERF4 MTMR8 MYBL2 MYO1D MYOF NEO1 NID1 NLRC3 NMI NMNAT1 NOP10 NRDE2 NRF1 NRP1 NSG1 NT5C3A NUB1 NUP85 OPA1 PARP14 PARP9 PARPBP PCGF5 PCSK7 PDCD4 PDE4DIP PDXP PER2 PGPEP1 PHF8 PID1 PIGL PIK3C2B PKNOX1 PLA2G4B PLCG1 PMAIP1 PMEPA1 POLB POMZP3 POU6F1 PPFIBP1 PPID PPIH PPP1R13B PPP2R2D PPP4R3B PRDM11 PRKN PSMG4 PSTPIP2 PTPN13 RAB12 RAP2A RBM19 RBM4 RGL1 RGL4 RIC3 RIF1 RIGI RINT1 RIPK2 RLF RNF168 RNF19A RNF216 RORC RPS10-NUDT3 RTP4 SAMD12 SAMD9 SAMD9L SAMHD1 SARAF SASH1 SAYSD1 SCART1 SCLY SCMH1 SCML4 SERPING1 SERPINI1 SETD4 SETX SFMBT1 SGO2 SH3BP5 SHISAL2A SLAMF1 SLAMF7 SLC18B1 SLC1A4 SLC20A2 SLC4A10 SLC7A6OS SLC9D1 SLFN11 SLPI SMAD1 SMC4 SMCHD1 SMCO4 SMYD3 SOWAHC SPCS2 SPECC1L SPG7 SPOCK2 SPRED1 SPRYD7 SPTBN5 SPTLC1 SRP72 ST3GAL6 STAMBP STAT1 STEAP3 SUCNR1 SUCO SYNJ2 TAF1D TAF2 TAGAP TAMALIN TARDBP TARS3 TAS2R31 TATDN2 TBK1 TCF7 TDG TEF TENT4A TENT5A TESMIN TFEC TFG THOC5 TIFA TIGIT TIPIN TLR7 TLR8 TM9SF3 TMEM11 TMEM123 TMEM268 TMSB15B TNFRSF10B TNFSF13B TNRC6C TOP2A TRA2A TRAPPC10 TRAPPC9 TRIM2 TRIM22 TRIM34 TRIM69 TSLIG3A TSPYL2 TUT7 TYW1B UBAC2 UBE2D3 UBE2L6 UBLCP1 UGP2 USP15 USP36 USP54 USPL1 UST VCPIP1 VMP1 VRK2 WARS1 WDFY1 WDR20 WDR4 WNT7A XAF1 XPO1 XRN1 YY2 ZBTB16 ZBTB33 ZBTB39 ZBTB40 ZCCHC14 ZCWPW1 ZKSCAN2 ZMPSTE24 ZNF107 ZNF251 ZNF267 ZNF292 ZNF337 ZNF609 ZNF792 ZNF831 ZNRF1 ZSCAN25 ZSCAN5A
